Paper: PMC8576261
Source: Rummagene, which extracts columns of genes from supplementary tables. Genes are given as human symbols even where the study used another organism, and not in the table's order.

Column: Table1.DOCX-0-ABCC1
Caption: Click here for additional data file
Genes (74): ABHD12, ACACB, ACO1, ACSF2, ACSL3, ACSL4, ACVR1B, AGPAT3, AHCYL1, AIFM1, AIFM2, AKR1C1, AKR1C2, AKR1C3, ALB, ALDH3A1, ALDH3A2, ALOX12, ALOX12B, ALOX15, ALOX15B, ALOX5, ALOXE3, ANGPTL4, ANGPTL7, ANO6, ARF6, ARRDC3, ASNS, ATF3, ATF4, ATG13, ATG16L1, ATG3, ATG4D, ATG5, ATG7, ATM, ATP5MC3, BMAL1, CDKN2A, HAVCR1, KLHL24, KRAS, LAMP2, LATS1, LATS2, LONP1, LPCAT3, LPIN1, LURAP1L, MAFG, MAP1LC3A, MAP1LC3B, MAP3K5, MAPK1, MAPK14, MAPK3, MAPK8, MAPK9, MAPT, MDM2, MDM4, MFN2, MIF, MIOX, MPO, MT1G, MT3, MTDH, MTF1, VHL, VLDLR, WDR76

Column: Table1.DOCX-0-ATP6V1G2
Caption: Click here for additional data file
Genes (84): AURKA, BACH1, BAP1, BECN1, BID, BNIP3, BRD4, CA9, CAPG, CARS1, CAV1, CBS, CCL5, CD44, CDH1, CDKN1A, CDKN2A, CDO1, CEBPG, CGAS, CHAC1, CHMP5, CHMP6, CISD1, CISD2, COQ2, CP, CS, CTSB, CXCL2, CXXC1, CYBB, D2HGDH, DDIT3, DDIT4, DECR1, DLD, DNAJB6, DPP4, MTOR, MUC1, MYB, MYC, NAA38, NADK, NCF2, NCOA3, NCOA4, NEDD4, NF2, NFE2L2, NFS1, NGB, NNMT, NOS2, NOX1, NOX3, NOX4, NOX5, NQO1, NR5A2, NRAS, OTUB1, OXSR1, PANX1, PANX2, PARK7, PAX3, PCBP1, PCK2, PEBP1, PGD, PHKG2, PIK3CA, PLIN2, PLIN4, PLP1, PML, POLG, POR, PRC1, WIPI1, WIPI2, XBP1

Column: Table1.DOCX-0-DRD4
Caption: Click here for additional data file
Genes (85): AHCY, DRD5, DUOX1, DUOX2, DUSP1, EGFR, EGLN1, EGLN2, EHMT2, EIF2AK2, EIF2AK3, EIF2AK4, EIF2S1, EIF4A1, ELAVL1, EMC2, EMP1, ENPP2, EPAS1, ERN1, FADS2, FANCD2, FBXL5, FBXW7, FDFT1, FH, FLT3, FOXM1, FTH1, FTL, FTMT, FXN, G6PD, GABARAPL1, GABARAPL2, GABPB1, GCH1, GCLC, GDF15, GFER, PRDX1, PRDX5, PRDX6, PRKAA1, PRKAA2, PRKCA, PROM2, PSAT1, PTGS2, RAB7A, RB1, RELA, RGS4, RIPK1, RNF113A, RNF20, RPL8, RRM2, SAT1, SCD, SCP2, SELENOS, SESN2, SETD1B, SIAH2, SIRT1, SLC11A2, SLC1A4, SLC1A5, SLC2A1, SLC2A12, SLC2A14, SLC2A3, SLC2A4, SLC2A6, SLC2A8, SLC38A1, SLC3A2, SLC40A1, SLC7A11, SLC7A5, SMAD3, YWHAE, YY1AP1, ZEB1

Column: Table1.DOCX-0-GLS2
Caption: Click here for additional data file
Genes (83): GLUD1, GOT1, GPT2, GPX2, GPX4, HAMP, HBA1, HDDC3, HELLS, HERPUD1, HIC1, HIF1A, HILPDA, HMGB1, HMGCR, HMOX1, HNF4A, HNRNPA1, HRAS, HSD17B11, HSF1, HSPA5, HSPA8, HSPB1, IDH1, IDH2, IDO1, IFNG, IL33, IL6, IREB2, ISCU, ITGA6, ITGB4, ITGB8, JDP2, JUN, KDM3B, KEAP1, SMPD1, SNX4, SOCS1, SOD2, SP1, SQSTM1, SRC, SRXN1, STAT3, STEAP3, STING1, STMN1, STYK1, TF, TFAM, TFAP2A, TFAP2C, TFR2, TFRC, TGFBR1, TLR4, TMBIM4, TNFAIP3, TP53, TP63, TPD52, TRIB3, TSC22D3, TUBE1, TXN, TXNIP, TXNRD1, UBC, ULK1, ULK2, USP7, VDAC1, VDAC2, VDAC3, VDR, VEGFA, ZFP36, ZFP69B, ZNF419
